Paper: PMC11705627
Gene lists read by software from the paper's tables and supplementary files (Rummagene). Names were converted to human gene symbols, whatever the organism studied; row order is not kept.

Column: ijbsv21p0671s2.xlsx-Sheet1-Unnamed_1
Genes (6): ALDH1A1 BAX BCL2 CD44 GAPDH PROM1
